Gene lists read by software from the paper's tables and supplementary files (Rummagene). Names were converted to human gene symbols, whatever the organism studied; row order is not kept.

Genes (12): ACTB, CNOT4, GAPDH, HNRNPL, IPO8, PCBP1, PPIA, PUM1, RPL30, SNW1, TBP, UBC
Column: 41598_2021_98869_MOESM3_ESM.xlsx-Tests_of_homog_of_variances-Unnamed_0; 41598_2021_Article_98869.nxml--Gene_symbol
Caption: dependent variable, using the cell line as a categorical predictor and the 260/280 and 260/2**3**  Supplementary Information 3

Genes (24): ACTB, ALAS1, B2M, CNOT4, EEF1A1, GAPDH, GUSB, HMBS, HNRNPL, HPRT1, IPO8, PCBP1, PGK1, POLR2A, PPIA, PUM1, RPL13A, RPL30, SDHA, SNW1, TBP, TFRC, UBC, YWHAZ
Column: 41598_2021_Article_98869.nxml--Ensembl_gene_ID
Caption: The stability of the reference genes was evaluated with GeNorm2**4**  Ranking of candidate reference genesM valueIPO8PUM1HNRNPLSNW1CNOT4GAPDHPCBP1TBPPPIARPL30UBCACTB

Paper: PMC8484624
